Paper: PMC11792536
Gene lists read by software from the paper's tables and supplementary files (Rummagene). Names were converted to human gene symbols, whatever the organism studied; row order is not kept.

Column: pai-10-049-s02.pdf-1-RRAD
Genes (46): CCL3 NFKBIB RGS16 TNFSF14 SERTAD1 HMGA1 HSPA5 NFKBIA SPAG9 BCL2A1 FAM3C VSIR PARK7 GNL3 MAP2K3 RHOG FOXP1 XCL1 ZFP36L1 HAX1 CHD4 CFLAR CD69 ATP1B3 FYN PARP6 ARF4 GADD45B NFKB1 HSPA9 RNF19A EGR2 TAGAP SRPRB HSD17B4 EDF1 RGCC HM13 KLF10 CRTAM CCL4L1 TNIP2 UFM1 LDHA REL PLEK
